Gene lists read by software from the paper's tables and supplementary files (Rummagene). Names were converted to human gene symbols, whatever the organism studied; row order is not kept.

Genes (5): DNAJB1, USP7, HSPA6, HSPA1A, HSPA1B
Column: ijms-25-02768.nxml-Table_1-Gene

Paper: PMC10932104
